Gene lists read by software from the paper's tables and supplementary files (Rummagene). Names were converted to human gene symbols, whatever the organism studied; row order is not kept.

Genes (15): ADM, AFP, AHR, AK5, ALDH3A1, APOL6, AQP5, BCAR3, BCL2, BCL2L1, BIRC3, BIRC5, BST1, CCND1, GPRASP3
Column: EMS114698-supplement-1.docx-0-Stat3_pathway_target_genes
Caption: pools each for further detailed analysis. Gene lists for STAT3 targets are shown in **Supplementary Table 1**

Genes (15): CDA, CDH11, CDYL, CEBPA, CEBPB, CEBPD, CLEC14A, CNP, CPEB1, CRIP2, CYP1B1, DDIT4L, EBF1, EPDR1, FBN1
Column: EMS114698-supplement-1.docx-0-Stat3_pathway_target_genes_1
Caption: pools each for further detailed analysis. Gene lists for STAT3 targets are shown in **Supplementary Table 1**

Genes (15): FZD1, FZD2, GPC1, GPM6B, GRB10, HS6ST2, ICA1, IGFBP7, IL6, KCNN4, KCTD18, MAB21L1, MARK1, MCL1, MGP
Column: EMS114698-supplement-1.docx-0-Stat3_pathway_target_genes_2
Caption: pools each for further detailed analysis. Gene lists for STAT3 targets are shown in **Supplementary Table 1**

Genes (15): MGST2, MSLN, MTAP, MTSS1, MYCN, NDN, NFIX, NT5E, NTN1, NUP58, OPTN, PCDHB7, PCOLCE2, PIK3R1, PMAIP1
Column: EMS114698-supplement-1.docx-0-Stat3_pathway_target_genes_3
Caption: pools each for further detailed analysis. Gene lists for STAT3 targets are shown in **Supplementary Table 1**

Genes (15): POP5, PRRG2, PTN, PTPRF, PTPRS, RNF103, RPL39L, SALL1, SCARA3, SEC61B, SETD6, SETDB1, SFRP2, SIPA1L2, SLIT3
Column: EMS114698-supplement-1.docx-0-Stat3_pathway_target_genes_4
Caption: pools each for further detailed analysis. Gene lists for STAT3 targets are shown in **Supplementary Table 1**

Genes (13): SLURP1, SNX10, TFPI, TGFB1, TGM2, THBS2, TMEM98, TRIM44, TWIST2, ULK1, UPP1, VLDLR, VNN1
Column: EMS114698-supplement-1.docx-0-Stat3_pathway_target_genes_5
Caption: pools each for further detailed analysis. Gene lists for STAT3 targets are shown in **Supplementary Table 1**

Genes (7): ACP5, ATF4, BCL2, BEST1, BIRC7, CCL2, CCL7
Column: EMS114698-supplement-1.docx-1-Mitf_pathway_target_genes
Caption: pools each for further detailed analysis. Gene lists for STAT3 targets are shown in **Supplementary Table 1**

Genes (7): CDK2, CLCN7, CREB1, CREB3, CREB5, DCT, EDNRB
Column: EMS114698-supplement-1.docx-1-Mitf_pathway_target_genes_1
Caption: pools each for further detailed analysis. Gene lists for STAT3 targets are shown in **Supplementary Table 1**

Genes (6): FOS, GCH1, GPNMB, GPR143, KIT, MC1R
Column: EMS114698-supplement-1.docx-1-Mitf_pathway_target_genes_2
Caption: pools each for further detailed analysis. Gene lists for STAT3 targets are shown in **Supplementary Table 1**

Genes (7): MITF, MLANA, OSTM1, PAX3, PIAS3, RAB27A, S100A8
Column: EMS114698-supplement-1.docx-1-Mitf_pathway_target_genes_3
Caption: pools each for further detailed analysis. Gene lists for STAT3 targets are shown in **Supplementary Table 1**

Genes (7): PMEL, SLC45A2, SOX10, TBX2, TRPM1, TYR, TYRP1
Column: EMS114698-supplement-1.docx-1-Mitf_pathway_target_genes_4
Caption: pools each for further detailed analysis. Gene lists for STAT3 targets are shown in **Supplementary Table 1**

Paper: PMC7116782
